Gene lists read by software from the paper's tables and supplementary files (Rummagene). Names were converted to human gene symbols, whatever the organism studied; row order is not kept.

Genes (8): ASPM, CDKN3, CEP55, ESCO2, HMMR, MCM10, PBK, PCLAF
Column: ijms-23-15286.pdf-2-Unnamed_0

Paper: PMC9737295
